Paper: PMC10352878
Gene lists read by software from the paper's tables and supplementary files (Rummagene). Names were converted to human gene symbols, whatever the organism studied; row order is not kept.

Column: CNS-29-2292-s003.docx-1-symbol
Caption: 2000 transfection kit (Thermo Fisher Scientific). The sequences of siRNAs are detailed in Table **S1**  Table S1  Click here for additional data file
Genes (6): SOX4, FUS, RELA, VEGFA, NKX2-2, RRBP1
